Paper: PMC9492672 (part 16 of 35)
Gene lists read by software from the paper's tables and supplementary files (Rummagene). Names were converted to human gene symbols, whatever the organism studied; row order is not kept.

Column: 41467_2022_33140_MOESM5_ESM.xlsx-322320_3_data_set_6842449_rh6lh-AST_Knn_m10
Caption: segregation, we identified pathways that are differentially weighted in each microglia subtype using gene module**2**  Supplementary Data 2
Genes (456): ABCA12, ABCB9, ABCC5, ABLIM1, ABLIM3, ACER3, ACSL1, ACVR1C, ADAM12, ADAMTS1, ADAMTS10, ADARB2, ADD2, ADIPOR2, AEN, AFF2, AFF3, AIF1L, AKAP6, AKR1C2, AKR1C3, ANGPT1, ANK2, ANO1, ANXA1, AOX1, AR, ARHGAP10, ARHGAP18, ARHGAP28, ARHGEF28, ARHGEF37, ARK2C, ART3, ATP8A2, ATXN1, AXIN2, BAHCC1, BARHL2, BEND7, BLM, BSN, BTN1A1, C10orf143, CA8, CACNA1B, CACNA1C, CACNG4, CACNG8, CALCRL, CALD1, CAMK1D, CAMKK2, CAPN5, CARNMT1, CASP4, CASZ1, CBLN1, CCDC126, CCDC136, CCDC149, CCDC3, CD27, CDH1, CDH18, CDH4, CEMIP, CENPP, CEP128, CEP76, CFTR, CHST9, CHSY3, CIRSR, CLEC2B, CLMN, CNTN4, COA1, COL11A2, COL22A1, COL23A1, COL5A2, COL9A3, COQ2, CPNE2, CPNE8, CPSF4L, CRTAM, CSMD1, CSMD2, CSTL1, CTNNA1, CTNNA3, CTTNBP2, CYBRD1, CYP26B1, CYP39A1, DAB2, DAO, DAPK2, DCLK1, DEFB1, DEUP1, DGKG, DGKH, DGKI, DHRS3, DIRAS3, DIXDC1, DLGAP1, DNAH11, DNAH5, DOP1B, DPYD, DPYSL3, DRC8, DTX4, EBPL, ECM2, EEF1AKMT1, EGLN3, EN1, EN2, EPB41L1, EPHA5, ESRRG, FAM135B, FAM184B, FBLN5, FBLN7, FBXO16, FGD1, FGF1, FILIP1, FMN1, FNBP1L, FRMD6, FRRS1L, FRZB, FSD1L, FSTL4, FZD3, GABBR1, GABRA6, GABRE, GALNT17, GALNTL6, GAS2L3, GAS7, GFRA1, GHR, GLDN, GLI1, GLI2, GMPR, GNB4, GOLIM4, GPAT3, GPD1, GPR39, GREB1L, GRIA1, GRIA4, GRID2, GRK6, GRM5, GSDME, GUCY1A1, GYG2, H1-5, HACL1, HEY2, HMGCLL1, HNMT, HOXB3, HPCAL1, HSF5, ICMT, IFIT5, IL17D, IL17RD, IL1RAPL1, IL36R, INHBC, IQCJ-SCHIP1, IRX5, ITGB8, ITPR1, JAKMIP3, JAM2, JPH2, KANSL1L, KAZN, KCNG1, KCNG3, KCNH5, KCNIP1, KCNIP3, KCNIP4, KCNJ3, KCNK9, KCNMB4, KCNN2, KCNQ1, KCNT1, KIAA1217, KIAA1549L, KIRREL3, KIZ, KLHDC8A, KLHL29, L3MBTL4, LAMA2, LANCL3, LGALS3, LGI4, LHX1, LMO7, LOXL2, LPAR1, LPIN2, LRCH1, LRIG3, LRP12, LRP6, LRRC17, LTBP1, MACC1, MAGI3, MAP7, MAPK10, MAPRE2, MDGA2, ME1, MECOM, MEDAG, MEIS2, MEOX2, MINDY2, MKX, MSRB3, MTMR4, MTSS1, MYO16, MYOF, N4BP2L1, NABP1, NAV3, NCOA4, NDRG1, NDST3, NECTIN4, NEUROD1, NHS, NID1, NKX2-2, NNAT, NOS1AP, NPC1L1, NTN1, NTNG1, NUP214, OLFM3, OPCML, OPRM1, OSBP2, OSBPL6, P2RY1, PAG1, PAIP2B, PAK3, PAPLN, PAX3, PCDH15, PCDHAC2, PCP2, PCSK6, PCYT1A, PDGFC, PDGFD, PDGFRL, PDLIM1, PDZD2, PDZRN4, PFN4, PGAM2, PGAP1, PHEX, PIEZO1, PIK3C2B, PKIA, PKP1, PLCB4, PLCXD3, PLEKHA5, PLEKHM3, PLOD2, PLS3, PLXNA2, PLXNA4, POLN, POLQ, POU2AF3, PPP1R17, PRAG1, PRKAR1B, PRKG1, PRKX, PRLR, PROX1, PTCH2, PTGER4, PTPRE, PTPRG, PTPRU, PXDC1, QRFPR, RAB11FIP4, RAB38, RAB3IP, RAPGEF4, RASD2, RASSF9, RBM38, RCAN1, RFLNA, RGS2, RHOU, RIN3, RNF217, RNF220, ROR1, RXRG, SAMD5, SAMHD1, SCAMP1, SCIN, SCN3A, SCN9A, SDK2, SEC14L5, SEMA6D, SFRP1, SFRP2, SGSM1, SH3BP5, SH3D19, SH3GL2, SHF, SHQ1, SHROOM3, SIMC1, SIX6, SKAP2, SLC16A12, SLC1A5, SLC1A6, SLC22A23, SLC22A3, SLC24A4, SLC25A27, SLC26A7, SLC26A9, SLC38A1, SLC41A2, SLC44A5, SLC51A, SLC8A1, SLCO1B1, SLIT2, SMC6, SMPD3, SNAPC2, SNCA, SNX7, SORCS3, SORD, SORL1, ST8SIA1, STARD13, STEAP3, STK17A, STK32A, STUM, STX2, SULT1B1, SUPT3H, SVIL, SYN2, SYNE3, SYT2, TAF1B, TANC1, TAPBPL, TASP1, TBC1D1, TBC1D4, TBC1D8, TCTN2, TDRD6, TENM4, TENT5A, TENT5B, TEX14, TFAP2B, TFAP2D, TGFB2, TGFBR3, THEMIS2, THNSL2, THSD7A, TIAM1, TIMP4, TLE3, TLE6, TMCC3, TMCO5A, TMEM120B, TMEM266, TNR, TOGARAM2, TPD52L1, TRIO, TRMT9B, TRPC3, TRPM6, TSHZ2, TULP4, TYRP1, UCK2, UFL1, UGP2, UMPS, UNC80, UNCX, USP46, UTS2B, VWA2, VWA5A, VWA5B1, WNT3, WNT4, WNT5A, WNT6, WNT9B, XYLT1, ZBTB18, ZC3H12C, ZC3H8, ZDHHC14, ZEB2, ZIC3, ZIC4, ZNF385D, ZNF536, ZNF804B

Column: 41467_2022_33140_MOESM5_ESM.xlsx-322320_3_data_set_6842449_rh6lh-AST_Knn_m11
Caption: segregation, we identified pathways that are differentially weighted in each microglia subtype using gene module**2**  Supplementary Data 2
Genes (301): AAMDC, ABCB5, ABI3BP, ACAT1, ACOT8, ACOX2, ADAM18, ADI1, ADTRP, AGBL3, AGTRAP, ALDH7A1, ANGPTL3, ANKRD31, ANKRD37, AP3D1, ARFGAP1, ARG2, ASB16, ASB18, ASF1B, ASTE1, ATG4D, ATP4A, ATP7B, B3GALT9, BAG2, BAG3, BARD1, BAZ1A, BCCIP, BCL2L11, BICC1, BRAP, BRD1, BRIP1, C11orf65, C12orf56, C12orf57, C17orf78, C18orf63, C1D, C9orf153, C9orf57, CALB1, CAPN3, CATSPERT, CCDC110, CCDC12, CCDC183, CCDC73, CCNC, CCNL2, CD80, CD99, CEACAM20, CERS5, CHAC2, CHFR, CHRDL2, CIBAR1, CLDN2, CLHC1, CLMP, CLN6, CLSPN, CNOT11, COL11A1, COL4A3, COL6A6, CPB2, CPVL, CR1L, CSE1L, CTBS, CYP3A4, DARS2, DCAF10, DCP2, DNAAF10, DNAAF11, DNAH2, DNAI1, DNAJC18, DNAJC2, DRC11, DRC9, DUSP16, ENTPD3, ERLEC1, ESR1, ESYT1, ETFBKMT, EXD1, FAAH2, FAM149B1, FAM151B, FAM186A, FAM186B, FAM227B, FBXL13, FGD5, FILIP1L, FIRRM, FMO5, FSD2, GALK2, GKAP1, GLS2, GPR137B, GPR142, GPR149, GPR87, GRM6, GSS, GUCA1A, HACD4, HADHB, HLTF, HSD11B1, HTR2B, HVCN1, HYI, IARS1, IGSF6, IKZF3, INSYN2A, ITGA11, ITIH2, ITPR3, KBTBD12, KDELR3, KIF24, KLK4, KNG1, KRAS, KREMEN2, KRT10, KRT12, KRT20, LARP7, LECT2, LHFPL4, LIMA1, LIPE, LRRC19, LRRC39, LRRC9, LSR, LY6K, MCEE, MCMDC2, MEIG1, METTL21A, MFSD6, MMP12, MMP20, MNS1, MOB4, MRPL19, MTCL1, MYBPC1, MYH6, MYH7B, MYL7, MYOCOS, MYOT, MYOZ2, N4BP1, NAA20, NAALAD2, NIT2, NLRP1, NME9, NMNAT1, NOC3L, NQO2, NR6A1, NRBP2, NUDT15, NUDT6, NUDT9, NUP205, NUP50, OGFRL1, PAMR1, PANK1, PARD6G, PCGF6, PDE6C, PEX26, PHF8, PIGF, PIK3C2A, PJVK, PLCD1, PLCE1, PNOC, POLE2, PPL, PPP2R3A, PRC1, PRDM15, PRKCQ, PRKD3, PROS1, PRSS48, PTPN7, RAB8B, RAPH1, RASA1, RASGRP1, RBM4B, REEP5, RFTN1, RGS13, RGS18, RIGI, RNF10, RNF121, RNF214, RNF32, RP9, RS1, RUNX2, SCUBE3, SH2D1B, SHOC1, SLC16A4, SLC28A1, SLC28A2, SLC2A2, SLC36A4, SLC49A3, SLC9B1, SLCO2A1, SPATA9, SPG21, SPI1, SPMIP11, SPMIP4, SPRTN, SRPX2, STAT2, SUGCT, SUV39H2, SYCP2, SYN3, SYNC, SYNPO2L, TAF1D, TBC1D7, TBK1, TBX20, TEX10, TFEC, TICRR, TM4SF20, TMEM120A, TMEM184C, TMEM209, TMEM72, TMLHE, TOMM20L, TOP6BL, TP53BP2, TRAF3IP2, TRAF3IP3, TRMT10B, TRPC5, TSEN34, TTC4, TTL, TULP1, UBE3A, UBE4B, USE1, USP3, USP42, VPS13A, VPS26A, VPS4B, WHR1, WNT2B, WWP1, WWP2, YPEL1, ZFYVE21, ZMYND12, ZNF2, ZNF235, ZNF540, ZNF565, ZNF574, ZNF586, ZNF681, ZNF699, ZNF783, ZSCAN30, ZSWIM7, ZWILCH

Column: 41467_2022_33140_MOESM5_ESM.xlsx-322320_3_data_set_6842449_rh6lh-AST_Knn_m12
Caption: segregation, we identified pathways that are differentially weighted in each microglia subtype using gene module**2**  Supplementary Data 2
Genes (149): ABCG1, ADAM22, AGTPBP1, ANK3, ANKIB1, ANLN, APLP1, ARHGEF10, ARHGEF2, ATG4C, ATP11A, ATP8A1, C10orf90, C4BPA, CA2, CAVIN4, CCP110, CDC42EP1, CDH7, CDH8, CDK19, CDK6, CEP170, CLDND1, CNTN2, COLGALT2, CREB5, CRYAB, DBF4, DCBLD2, DEPTOR, DLG1, DOCK10, DOCK9, DSCAML1, EDIL3, ELL2, ELMO1, ELOVL7, ENPP2, ERMN, EXOC6B, FA2H, FAM107B, FAM120C, FAM13C, FAM222A, FCHO1, FCHSD2, FMO3, FRMD4B, FRYL, GAB1, GARNL3, GNAI1, GOLGA7, GPR37, H1-2, HECW2, JAM3, KIF13B, KIF6, LAP3, LHX9, LITAF, LPGAT1, LRRN1, MAG, MAL, MAN2A1, MAP4K5, MBP, MOBP, MOG, MSANTD3-TMEFF1, MTHFD1L, MTURN, MUSK, MYO1D, MYRF, NEDD4, NKAIN2, NKX6-2, OCA2, OPALIN, PCBP4, PDE1C, PDGFA, PICALM, PIGH, PIP4K2A, PLCL1, PLEKHB1, PLEKHH1, PLP1, PMP22, PPP1R14A, PPP1R16B, PPP1R21, PPP4R2, PRMT8, PRRG1, PTPRK, QDPR, RAPGEF5, RASGRF2, RASGRP3, RBPJ, RNASE1, RYBP, SAMD12, SECISBP2L, SEMA3E, SEPTIN4, SERINC5, SGSM3, SH3GL3, SH3TC2, SHROOM4, SIDT2, SLAIN1, SLC12A2, SLC24A2, SLC44A1, SLC5A11, SLCO1A2, SNX30, SPART, SPOCK3, ST18, ST3GAL6, ST6GALNAC3, SYNJ2, TACC1, TF, TMEFF2, TMEM144, TMEM98, TRIM59, TTLL11, TTLL7, UGT8, USP31, UST, WNK1, WSB1, YPEL2, ZDHHC20, ZFYVE16

Column: 41467_2022_33140_MOESM5_ESM.xlsx-322320_3_data_set_6842449_rh6lh-AST_Knn_m13
Caption: segregation, we identified pathways that are differentially weighted in each microglia subtype using gene module**2**  Supplementary Data 2
Genes (93): AATF, ABCC1, ABCC6, ACOT13, ALG12, ANP32B, ATAT1, BRCA1, CA5B, CCDC138, CDK7, CDKN2C, CIAO1, CNST, COL28A1, COQ8B, CREB1, DNTTIP2, DRC1, DVL3, DYNC2LI1, EIF4E3, ELP3, ESYT2, EXOSC8, F10, FAM221B, FCF1, FLOT2, GALM, GLIPR1L2, GNAI3, HOMER2, IL6R, IRX1, KCTD18, KLHL36, LENG8, MIGA1, MLH1, MSX2, MTF1, MYL6B, NAT10, NEDD9, NELFA, NFE2L3, NOL9, NTS, NUMBL, NUP42, OMA1, OTOF, OTULIN, PEX1, PHRF1, PHYHD1, PIWIL2, POMT2, PPFIA3, PRXL2A, PTH1R, PTPN1, PTPRO, RASGRP2, RNF122, RNF138, RNF213, RRH, RTCA, SAAL1, SENP1, SKA2, SPTLC2, SRSF4, TCFL5, TCP11L2, THOC1, TIMM23, TMC1, TMEM38B, TMUB2, TOPAZ1, TRIP11, TRMT2B, TTC27, VXN, XIAP, ZFAND4, ZMYND19, ZNF3, ZNF585B, ZNF605

Column: 41467_2022_33140_MOESM5_ESM.xlsx-322320_3_data_set_6842449_rh6lh-AST_Knn_m14
Caption: segregation, we identified pathways that are differentially weighted in each microglia subtype using gene module**2**  Supplementary Data 2
Genes (94): ABCC10, ABHD18, ACSBG2, ADPRM, AKAP8, ANAPC2, ANAPC7, ARMC1, ARRB2, ATF1, ATG14, ATRAID, CATSPERD, CATSPERE, CCDC191, CDC25C, CEP63, CGGBP1, CNTD1, CPSF2, CSPG4, CST6, DDRGK1, DNTTIP1, EIF2AK4, FBXO42, FCSK, FHL5, FIG4, GATB, GATD1, GDAP1L1, GSTO2, GSX2, GYG1, HDAC5, HDX, HOXA7, IFTAP, IGF2BP3, IL1R1, IL4R, IRX3, KATNAL2, KCNIP2, LACTB2, LAMB2, LRFN4, LSM10, MAP3K6, METAP1D, MMP1, MORN1, MRPL48, MTO1, MYLK, NEB, NOP14, NT5DC3, NUB1, PLA2G7, PLGRKT, PLPPR1, PLSCR4, PPP1R11, RANBP3, RASSF3, RECQL, RGS16, SEMA3D, SEMA6C, SERINC3, SLC16A10, SLC25A24, SLC44A3, SMC5, SMTN, SNF8, SORBS3, SPTLC3, STRADA, TCAIM, TERF1, TMEM44, TMEM68, TOM1, TSPAN2, UNC93B1, ZDHHC5, ZFPM1, ZFYVE19, ZNF45, ZNF77, ZNF786

Column: 41467_2022_33140_MOESM5_ESM.xlsx-322320_3_data_set_6842449_rh6lh-AST_Knn_m15
Caption: segregation, we identified pathways that are differentially weighted in each microglia subtype using gene module**2**  Supplementary Data 2
Genes (74): ANKRD1, ASIC2, ASPHD2, ATXN7L2, BICDL1, BMERB1, CA10, CCDC34, CCDC85A, CDH9, CLVS1, CNTNAP2, DPP10, ELAVL2, ELAVL4, EPHA3, ERC2, FAP, GABRB2, GABRB3, GAD2, GALNT13, GRIK1, GRIN2A, GRIP1, GRM7, GRM8, HCN1, IGSF9B, KCNAB2, KCNB2, KCNH1, KCNH7, KCNMA1, KCNQ2, KCNQ3, KCNQ5, KCTD16, KHDRBS2, KHDRBS3, LRFN2, LRRC7, MGAT5B, MMP24, NETO1, NRG1, NXPH1, OSBPL10, PAK5, PCNX2, PDE2A, PGM2L1, PROM1, PTPRN2, PTPRR, RAP1GAP2, RBFOX1, RIMS2, RIN1, RNF207, SCN3B, SCN8A, SGCZ, SGK1, SH3PXD2A, SLC35F3, SLIT3, SORBS2, SRRM3, SRRM4, TMEM132D, VSTM5, VWC2, VWC2L

Column: 41467_2022_33140_MOESM5_ESM.xlsx-322320_3_data_set_6842449_rh6lh-AST_Knn_m16
Caption: segregation, we identified pathways that are differentially weighted in each microglia subtype using gene module**2**  Supplementary Data 2
Genes (46): AIP, ARFGEF3, ARL13B, C5orf15, CACNA2D4, CEP162, CFAP100, CFAP210, CFAP57, CHMP3, COG1, CORO2A, CUBN, CXCL17, DCAKD, DYNLRB2, EPYC, ERP44, FBF1, FCGRT, INHBA, INTS4, LTA4H, NDE1, NFX1, NMRAL1, NSMCE1, P3H3, PKNOX1, PLA2G12A, PLS1, PMS2, POLR3C, RAC1, RBP7, RGL3, RNASE4, SPAG16, STUB1, SULF2, TAF3, TASOR2, ZCWPW2, ZKSCAN3, ZNF425, ZNF821

Column: 41467_2022_33140_MOESM5_ESM.xlsx-322320_3_data_set_6842449_rh6lh-AST_Knn_m17
Caption: segregation, we identified pathways that are differentially weighted in each microglia subtype using gene module**2**  Supplementary Data 2
Genes (31): ARHGEF1, BCHE, CASP6, CDR2L, DLAT, ELMOD3, EXOC7, GATAD2A, GOLGA1, GTF3C1, MCM9, METTL22, MFSD11, MSANTD4, NCK2, PLEKHO1, SCAF4, SLC5A7, SOX15, SRP72, STX10, SUN1, THBS1, THSD8, TLR3, TM9SF2, TOR1AIP2, TRMT10A, TUBD1, YJU2, ZNF569

Column: 41467_2022_33140_MOESM5_ESM.xlsx-322320_3_data_set_6842449_rh6lh-AST_Knn_m18
Caption: segregation, we identified pathways that are differentially weighted in each microglia subtype using gene module**2**  Supplementary Data 2
Genes (36): ALKBH2, ARHGAP33, ASIC4, C2orf76, CCBE1, CNTN5, CPM, CSF1, CYP4V2, ELAPOR2, ENPEP, FAM149A, GARIN4, GPR137C, GRIN2B, HTR7, IMMP2L, ITK, JPH3, LAMA5, LDAH, MACROD2, PECAM1, PFKFB2, PODN, SLC2A13, SNTG1, ST6GALNAC5, TACR3, TENM1, TEX55, TMEM278, TP63, TRAPPC6B, UBL3, WDFY2

Column: 41467_2022_33140_MOESM5_ESM.xlsx-322320_3_data_set_6842449_rh6lh-AST_Knn_m19
Caption: segregation, we identified pathways that are differentially weighted in each microglia subtype using gene module**2**  Supplementary Data 2
Genes (36): ADAMTS6, ANP32E, C5orf47, CATSPERG, CD99L2, DCTD, DLEC1, FOXRED1, GGA2, HARBI1, HS6ST1, IL15RA, KIFBP, MAGT1, MALRD1, MCOLN1, MGP, MMP15, MPV17, NFYA, NR0B1, NUP107, PGD, SCAP, SLC25A11, SLCO5A1, SORCS1, SUPT16H, TBCB, THTPA, TMEM208, TMSB10, TRAP1, TRO, TSEN2, ZFP90

Column: 41467_2022_33140_MOESM5_ESM.xlsx-322320_3_data_set_6842449_rh6lh-AST_Knn_m20
Caption: segregation, we identified pathways that are differentially weighted in each microglia subtype using gene module**2**  Supplementary Data 2
Genes (22): ANXA3, CTSC, DCN, DPP4, DSP, EBF1, EPHA7, FBLN2, FN1, IGF2, ITGA1, KDR, MYH9, OGN, OR2B2, RBMS3, RBPMS, SEMA3C, SLC6A13, SLPI, STRA6, THSD4

Column: 41467_2022_33140_MOESM5_ESM.xlsx-322320_3_data_set_6842449_rh6lh-AST_PG_m1
Caption: segregation, we identified pathways that are differentially weighted in each microglia subtype using gene module**2**  Supplementary Data 2
Genes (1226): ABCA1, ABCA8, ABCC4, ABCD2, ABI1, ABLIM3, ABR, ABTB2, ABTB3, ACO1, ACOT11, ACSS1, ACVR1, ADAMTS17, ADAMTS19, ADAMTS3, ADAMTSL2, ADCY1, ADCY2, ADCY8, ADCYAP1R1, ADD1, ADD3, ADGRA3, ADGRB1, ADGRB2, ADGRB3, ADGRL3, ADK, ADORA2B, ADPGK, ADRA1A, AFAP1, AFDN, AFF1, AFF2, AGMO, AHCYL1, AHCYL2, AJAP1, AK4, AKAP1, AKAP13, AKAP7, AKT3, ALDH1A1, ALDH1L1, ALDH4A1, ALMS1, ALPL, AMMECR1, AMOT, AMZ1, ANGPT1, ANGPTL4, ANK1, ANKFN1, ANKHD1, ANKRD10, ANKRD12, ANKRD28, ANKRD33B, ANKRD44, ANKRD6, ANKS6, ANO3, ANO5, ANO6, ANOS1, ANTXR1, ANTXR2, APBA2, APC, APPL2, AR, ARAP2, ARHGAP17, ARHGAP26, ARHGAP29, ARHGAP31, ARHGAP32, ARHGAP35, ARHGAP42, ARHGAP5, ARHGEF11, ARHGEF26, ARHGEF37, ARHGEF6, ARID2, ARPP21, ARSG, ARSL, ARX, ASAP1, ASAP2, ASAP3, ASPH, ASTN1, ASTN2, ASXL1, ATAD2B, ATF7IP2, ATG10, ATL2, ATOSA, ATP10D, ATP13A4, ATP2B2, ATP2C1, ATP2C2, ATP6V0A1, ATPAF1, ATXN2, AUTS2, AVL9, AVPR1B, B3GAT2, B4GALT5, BAALC, BACH2, BAZ2B, BCAM, BCAR3, BCAS1, BCAS4, BCAT2, BCL2, BCL6, BCO2, BICD1, BLM, BMAL1, BMAL2, BMP1, BMPR1A, BMPR1B, BMPR2, BOC, BPTF, BRINP1, BRINP3, C16orf89, C3orf70, CABLES1, CACHD1, CACNA1A, CACNA1C, CACNA1D, CACNA2D1, CACNB2, CACNG5, CADM1, CADM2, CADPS, CAMK1D, CAMK2G, CAMK4, CAMKMT, CARMIL1, CARTPT, CASK, CASP10, CASP8AP2, CBARP, CBL, CCDC50, CCDC85C, CCDC88A, CCN2, CCNJL, CCSER1, CD180, CD226, CD2AP, CD47, CD82, CD99, CDC14A, CDC42BPA, CDC42SE2, CDH10, CDH11, CDH2, CDH20, CDH6, CDS2, CELF1, CELF2, CEP43, CEP85L, CFAP20DC, CGNL1, CHD9, CHGB, CHKA, CHL1, CHRDL1, CHRNB3, CHST11, CHSY1, CITED1, CKAP2L, CLASP1, CLCN5, CLDN10, CLEC16A, CLIC4, CLTCL1, CLYBL, CMTM6, CNKSR2, CNKSR3, CNN3, CNTN1, COBLL1, COCH, COL13A1, COL16A1, COL17A1, COL5A3, COPG2, COPS7B, CPEB4, CPED1, CPNE8, CPQ, CPT1A, CPXM2, CRB2, CRIM1, CRISPLD2, CRTC3, CRYL1, CSGALNACT1, CSMD3, CSNK1G3, CSPG5, CSRNP3, CSTPP1, CTH, CTIF, CTNNA2, CTNNBIP1, CTNND2, CTPS2, CUX1, CYFIP2, CYP26B1, CYP46A1, CYP4F2, CYP7B1, CYRIA, CYTH1, DAB1, DAB2IP, DACH1, DACT1, DAPK1, DBX2, DCAF6, DCLRE1C, DCTN4, DCUN1D4, DCX, DDAH1, DDO, DENND1A, DENND1B, DENND2B, DENND5B, DGKB, DGKG, DGKH, DHX32, DIAPH2, DIP2B, DIPK1A, DISC1, DISP1, DLC1, DLG5, DLGAP4, DLX6, DMD, DNAAF9, DNAI3, DNAJC1, DNM1, DNM3, DOCK1, DOCK4, DOCK5, DOCK7, DOK5, DOK6, DPH5, DPP8, DRC4, DSG4, DST, DTNA, DUSP4, DUSP6, DYNC2H1, DYNC2I1, EAF2, ECHDC1, EDAR, EEPD1, EFCAB14, EFEMP1, EFHD1, EFNA5, EFNB2, EHD1, EHD3, EHHADH, ELMOD1, ELP4, EMID1, EML6, EMX2, EN1, ENAH, ENDOU, ENKUR, ENO1, ENOX1, ENPP6, ENTPD1, ENTREP1, EOGT, EPAS1, EPB41L1, EPB41L2, EPB41L4A, EPB41L5, EPC1, EPHB1, EPHB3, EPS15, EPS8, ERBB4, ERBIN, ERCC6L2, ERMP1, ERN1, ESYT3, ETNK2, ETNPPL, ETV1, ETV4, ETV5, ETV6, EVA1A, EVA1C, EXOC3L4, EXOC6, EXT1, EZR, FABP7, FADS2, FAM107A, FAM124A, FAM135B, FAM13A, FAM171A1, FAM171B, FAM222A, FAM222B, FAM53A, FAM53B, FANK1, FARP1, FAT3, FBXL7, FBXO11, FBXO30, FBXO7, FBXW11, FERMT2, FEZ2, FEZF2, FGD4, FGD6, FGF14, FGF2, FGFR1, FGFR2, FGL1, FHOD3, FIGN, FKBP10, FMN2, FMNL2, FNBP1, FNBP1L, FNDC3B, FOLH1, FOXG1, FOXK1, FOXN2, FOXN3, FOXO3, FRA10AC1, FRAS1, FREM1, FREM2, FRMD4A, FRRS1, FRY, FSIP2, FSTL1, FSTL5, FTO, FUT8, FYN, GABBR2, GABRA2, GABRB1, GALNT11, GALNT12, GALNT16, GALNT18, GALNT2, GAN, GAREM1, GAREM2, GAS2L3, GCFC2, GEN1, GFOD1, GGT5, GLG1, GLI3, GLIS3, GNA12, GNAO1, GNAQ, GNB4, GOLIM4, GOT2, GPAM, GPATCH2L, GPC4, GPC5, GPC6, GPD2, GPI, GPKOW, GPM6A, GPM6B, GPNMB, GPSM2, GPT2, GRAMD1B, GRAMD1C, GRAMD2B, GREB1, GRIK4, GRIN2C, GRM3, GSAP, GSE1, GTF2F2, GYG2, HAPLN1, HCN2, HEATR5A, HELB, HEPACAM, HGF, HHATL, HHIP, HIBADH, HIBCH, HIPK2, HIVEP3, HK1, HMGN3, HOPX, HPN, HS3ST3B1, HTR2C, HUNK, HYCC1, ICAM5, IDH1, IFT57, IFT88, IGDCC3, IGDCC4, IGF1R, IGFBP7, IGSF11, IGSF3, IKZF2, IL18R1, IMPA1, INO80C, INSYN2B, IRAG1, IRAK2, IRAK3, ITCH, ITGB5, ITGB8, ITPKB, ITPR1, ITPR2, ITPRID1, ITSN1, ITSN2, JADE1, JAG1, JAK1, JAKMIP1, JAKMIP2, JARID2, JMJD1C, KANK1, KCND3, KCNIP1, KCNIP4, KCNT2, KDM3A, KDM5B, KDM7A, KIAA0232, KIAA0319, KIAA0319L, KIAA1549, KIAA1958, KIF13A, KIF16B, KIF19, KIF1B, KIF21B, KLF7, KLHL14, KLHL18, KLHL29, KLHL3, KLHL32, KLHL7, KREMEN1, KRT84, KSR1, KYAT3, L3MBTL3, LAMA1, LAMA3, LASP1, LDLRAD3, LDLRAD4, LEF1, LETM2, LGI1, LGR4, LGR5, LGR6, LHFPL2, LHFPL6, LHX2, LHX9, LIFR, LIMCH1, LINGO3, LIPG, LIX1, LMCD1, LMO3, LMOD1, LNPEP, LPIN1, LPP, LRIG1, LRIG3, LRIT3, LRMDA, LRP1, LRP1B, LRP4, LRP6, LRRC8C, LRRFIP1, LRRIQ3, LRRTM3, LSAMP, LTBP1, LUZP2, LY6K, LYN, LYPD6, LYPD6B, MACF1, MAGI1, MAGI2, MALT1, MAML2, MAMLD1, MAN1A1, MAOA, MAP2K5, MAP2K6, MAP3K14, MAP3K19, MAP3K3, MAP3K5, MAP4K4, MAPK12, MAPK4, MAPKBP1, MAST4, MATN2, MB21D2, MBNL1, MBOAT2, MCC, MCOLN2, MCU, MCUB, MCUR1, MDGA1, ME2, MECP2, MED12L, MED15, MEGF10, MEGF11, MEGF9, MEIS1, MEIS2, MERTK, METTL24, MFAP3L, MGAT4C, MGAT5, MGLL, MICAL3, MID1, MID2, MINK1, MITF, MKLN1, MMEL1, MMP3, MMS22L, MN1, MOCOS, MOXD1, MPP2, MPPED2, MPRIP, MRAP, MRAS, MRC2, MREG, MRPS6, MSH3, MSI2, MSRA, MTM1, MTMR10, MTR, MTSS2, MTTP, MVB12B, MXD4, MXI1, MYO10, MYO6, MYO9A, MYOF, NAA40, NADK2, NALCN, NALF1, NAV1, NAV2, NCAM1, NCAM2, NCEH1, NCKAP5, NCOA2, NDRG2, NDST3, NEBL, NECTIN3, NEGR1, NEO1, NFATC2, NFIA, NFIB, NHERF1, NHSL1, NID2, NIM1K, NIN, NIPAL2, NLGN1, NLN, NOCT, NOTCH4, NOVA1, NPAS2, NPAS3, NPL, NR1H3, NR2E1, NR2F2, NR3C2, NRCAM, NRG2, NRG3, NRP1, NRP2, NRXN1, NSUN7, NT5C2, NT5E, NTN1, NTNG2, NTRK2, NTRK3, NUDT3, NUMB, NWD1, OAF, OCLN, OFD1, OLFM2, OPHN1, OSBP2, OSBPL7, OTOGL, OTUD7B, OTX2, OXCT1, P2RY1, P3H2, P4HA1, PACRG, PADI2, PANX1, PARD3, PARD3B, PARVA, PARVB, PAWR, PAX6, PAX8, PBX1, PCCA, PCDH10, PCDH17, PCDH7, PCDH9, PCGF5, PCSK5, PCTP, PCYT1B, PDE10A, PDE1A, PDE3A, PDE3B, PDE4B, PDE4D, PDE4DIP, PDE5A, PDE7B, PDGFRB, PDK4, PDLIM1, PDLIM3, PDLIM5, PDSS2, PDZRN3, PEAK1, PEBP4, PELI2, PENK, PEX5L, PFKFB3, PFKP, PGBD5, PGM3, PHACTR2, PHF21A, PHKA1, PHKB, PHLDB1, PHLPP1, PHLPP2, PHYH, PHYHIPL, PID1, PIPOX, PKIB, PLA2G4F, PLA2G5, PLCB1, PLCL2, PLD1, PLD2, PLD5, PLEKHA7, PLEKHG1, PLEKHG3, PLEKHO2, PLPP1, PMEPA1, PNPLA7, POFUT3, PON2, POU3F1, POU6F2, PPARGC1A, PPFIA1, PPFIBP2, PPM1K, PPM1L, PPP1R10, PPP1R12A, PPP1R12B, PPP1R1B, PPP1R3C, PPP2R2B, PPP3CA, PPP3CC, PPP4R4, PRCP, PRDM11, PRDM16, PRDM5, PREX1, PREX2, PRIMA1, PRIMPOL, PRKCA, PRKD1, PRKN, PRR16, PRR5, PRRX1, PSEN1, PSMD1, PSME4, PTCH1, PTEN, PTGFRN, PTHLH, PTK2, PTN, PTPN13, PTPN14, PTPN4, PTPN5, PTPN9, PTPRA, PTPRD, PTPRF, PTPRG, PTPRJ, PTPRM, PTPRQ, PTPRZ1, QKI, QRFPR, RAB11FIP2, RAB22A, RAB28, RAB30, RAD21L1, RAI14, RALGAPA2, RALYL, RANBP3L, RAP1A, RAP1GDS1, RAPGEF1, RAPGEF3, RARB, RASEF, RASGEF1B, RASSF9, RAVER2, RB1, RC3H1, REEP3, RESF1, REV3L, RFLNB, RFTN2, RFX4, RGL1, RGMA, RGR, RGS12, RGS14, RGS20, RGS7, RGSL1, RHCG, RHEB, RHOJ, RHPN2, RIC8B, RIDA, RIIAD1, RIMKLB, RIMS1, RIN2, RLBP1, RNF130, RNF141, RNF144A, RNF144B, RNF180, RNF38, ROBO1, ROBO2, RORA, RORB, RPE65, RPS6KA3, RPS6KA5, RREB1, RSF1, RSRC1, RTN4RL1, RUNX1T1, RXFP2, RYR2, SALL2, SAMD4A, SASH1, SCAPER, SCARA3, SCD5, SCN1B, SCN3A, SCN9A, SCUBE1, SDC2, SDCCAG8, SEC14L1, SEMA4A, SEMA4D, SEMA5B, SERTAD4, SESN1, SESN3, SETBP1, SETD3, SFI1, SFXN5, SGCD, SGCE, SGIP1, SGK3, SGSM1, SH2D4A, SH3D19, SH3GL2, SH3PXD2B, SH3RF1, SH3RF2, SHANK2, SHC3, SHC4, SHROOM2, SHTN1, SIK2, SIK3, SIL1, SIM2, SIN3B, SIPA1L3, SIRPA, SLC10A7, SLC12A3, SLC13A3, SLC13A5, SLC15A2, SLC15A5, SLC16A5, SLC16A7, SLC16A9, SLC1A2, SLC1A3, SLC20A1, SLC20A2, SLC22A15, SLC22A23, SLC23A2, SLC25A13, SLC25A15, SLC25A18, SLC25A21, SLC25A25, SLC25A33, SLC25A42, SLC27A1, SLC2A12, SLC35D4, SLC37A1, SLC39A11, SLC44A5, SLC4A4, SLC4A8, SLC6A11, SLC7A11, SLC7A2, SLCO1C1, SMAD6, SMAD9, SMARCA2, SMARCC1, SMO, SMOC1, SMURF2, SNCAIP, SNTA1, SNTB1, SNX16, SNX18, SNX25, SNX9, SOBP, SOCS2, SORBS1, SORL1, SORT1, SOX5, SOX6, SPACA6, SPECC1, SPEG, SPIRE1, SPOCK1, SPOCK2, SPON1, SPOP, SPRED1, SPRED2, SPTBN1, SRGAP1, SRGAP3, SRPX2, ST3GAL2, ST8SIA1, STARD13, STAT1, STAT5A, STIM2, STK17B, STK39, STON2, STOX2, STRBP, STUM, STXBP5L, STXBP6, SUFU, SULF1, SUPT3H, SVIL, SWAP70, SYBU, SYDE2, SYNE1, SYNE3, SYT17, SYTL4, TAB2, TANC2, TAOK3, TAX1BP1, TBC1D1, TBC1D2B, TBL1X, TCF12, TCF4, TCF7L1, TCF7L2, TDRP, TEAD1, TEC, TENM2, TENM3, TES, TESK2, TET3, TEX2, TFAP2D, TGFB2, THRB, THSD7A, TIAM2, TIMP3, TIPARP, TIPE3, TLCD4, TLE1, TLE4, TLE5, TLK1, TLN2, TMCC1, TMCC3, TMEM108, TMEM114, TMEM132B, TMEM132C, TMEM135, TMEM164, TMEM170B, TMEM184B, TMEM255A, TMEM87B, TMOD2, TMOD3, TMPRSS3, TMTC2, TNFAIP2, TNIK, TNPO3, TNRC6A, TNRC6B, TNRC6C, TNS3, TOGARAM2, TOP1, TOX, TPCN1, TRAK1, TRAK2, TRAPPC12, TRERF1, TRIB2, TRIM9, TROAP, TRPM1, TRPM3, TRPS1, TSC22D2, TSHZ1, TSPAN5, TSPYL2, TTBK2, TTC19, TTC33, TTC7B, TTYH3, TUB, TULP3, TULP4, TVP23A, TWSG1, TXNRD1, UBE2E2, UBE2U, UHRF2, UNC5C, UNC5D, UNC79, USH1C, USP24, USP35, USP53, UTRN, VAC14, VANGL1, VAV2, VAV3, VAX1, VEGFA, VEPH1, VOPP1, VPS13D, WASF3, WDFY3, WDR17, WDR20, WHRN, WIF1, WIPF1, WIPF2, WNK3, WNT5B, WWC1, WWC2, WWTR1, XAF1, XPR1, XRCC2, XYLT1, ZBTB20, ZBTB7C, ZC4H2, ZCRB1, ZDHHC14, ZDHHC21, ZEB1, ZFHX3, ZFHX4, ZFPM2, ZHX3, ZIC2, ZIC5, ZMIZ1, ZMYND8, ZNF195, ZNF438, ZNF462, ZNF521, ZNF532, ZNF608, ZNF704, ZNF804A, ZNF827, ZNF862, ZNRF3, ZSWIM4, ZSWIM6

Column: 41467_2022_33140_MOESM5_ESM.xlsx-322320_3_data_set_6842449_rh6lh-AST_PG_m2
Caption: segregation, we identified pathways that are differentially weighted in each microglia subtype using gene module**2**  Supplementary Data 2
Genes (901): AACS, AAK1, AASDHPPT, ABAT, ABCD3, ABHD2, ABI2, ACACA, ACAD11, ACADSB, ACAT2, ACBD6, ACSS2, ACTR3, ADAMTS7, ADGRG3, ADGRV1, AFG1L, AFG2A, AGBL4, AGFG1, AGK, AGPAT5, AGPS, AHCTF1, AHI1, ALG13, ALS2, ANAPC1, ANKRD17, AP3B1, AP3B2, APAF1, APBA1, APBB2, APLF, ARB2A, ARFGEF1, ARFIP1, ARHGAP12, ARHGAP21, ARHGAP44, ARHGEF1, ARHGEF12, ARID1B, ARIH1, ARMC8, ARMH3, ASB3, ASCC3, ASH1L, ATAD1, ATAD2, ATE1, ATF2, ATF7IP, ATG2B, ATG5, ATG7, ATOH8, ATP11B, ATP11C, ATP13A3, ATP6V1H, ATP9B, ATRN, ATRX, AUH, BABAM2, BBS9, BBX, BCAS3, BCHE, BCKDHB, BCLAF1, BEND6, BIRC6, BLTP1, BLTP3B, BMP7, BNIP3L, BRAF, BRD10, BRWD1, BTAF1, BTBD10, BTBD9, BTRC, C1QL2, C2CD5, C2orf72, CACUL1, CAMSAP2, CAMTA1, CAPRIN1, CASD1, CASP6, CASP9, CAST, CCDC14, CCDC171, CCDC91, CCNL1, CCNY, CCSER2, CD302, CDADC1, CDC73, CDCA5, CDIN1, CDK14, CDK8, CDKAL1, CDKN1B, CDR2L, CDYL, CECR2, CEP120, CEP290, CEPT1, CHCHD3, CHD7, CHIC1, CHIC2, CHORDC1, CLASP2, CLCN3, CLK4, CLPB, CMC1, CMSS1, CNIH1, CNOT1, CNOT2, CNOT6L, CNOT9, CNTLN, COG5, COG6, COLEC12, COMMD1, COMMD10, COP1, COX10, CPEB3, CPLANE1, CPSF6, CRADD, CREBBP, CRLS1, CROT, CRPPA, CRY1, CTNNBL1, CUL1, CUL2, CUL3, CWC27, CYB5R4, CYP51A1, CYRIB, DCC, DCUN1D2, DCUN1D3, DDHD1, DDX10, DDX3X, DDX5, DECR1, DENND4A, DENND4C, DERA, DESI2, DHCR24, DHCR7, DHX15, DICER1, DIS3L2, DISP3, DLAT, DLG2, DLL1, DMTF1, DNAJB14, DNAJC13, DNER, DOCK3, DOP1A, DPF3, DPH6, DPP6, DPY19L1, DROSHA, DTWD2, DUSP10, DYM, DYNC1I2, DYRK1A, EBF4, ECPAS, EEA1, EGFR, EGLN1, EHBP1, EIF3H, EIF4G3, ELMOD3, ELN, ELOVL6, ELP2, EP300, EPC2, EPG5, EPHA4, EPM2A, EPN2, ERC1, ERCC6, ERCC8, ERGIC2, ERMARD, ETNK1, EVI5, EXOC1, EXOC2, EXOC3, EXOC4, EXOC5, EXOC7, EXOG, EXT2, EZH2, FAF1, FAM120A, FAM120B, FAM135A, FAM13B, FAM184A, FAM234B, FAM91A1, FANCC, FAR1, FARS2, FBXL17, FBXL4, FBXO25, FCHO2, FDFT1, FDX1, FER, FGF12, FHIT, FIP1L1, FMR1, FNDC3A, FNIP2, FOCAD, FOXO1, FRMPD1, FUBP1, FUS, FXR1, G2E3, GALNT7, GATAD2A, GBE1, GDAP2, GFM2, GIGYF2, GLCCI1, GLS, GMDS, GMPS, GOLGA1, GOLGA4, GOLM1, GOLPH3, GPHN, GSK3B, GTF2A1, GTF2E2, GTF3C1, GXYLT1, HBP1, HBS1L, HDAC4, HELZ, HERC1, HERC4, HERC6, HERPUD2, HFM1, HIP1R, HIVEP1, HLCS, HMBOX1, HMG20A, HMGCR, HMGCS1, HNRNPLL, HNRNPR, HOMER1, HS6ST2, HSD17B12, HSD17B4, HSPA4L, HSPBAP1, HUWE1, IBTK, ICE1, ICE2, IFNGR1, IFRD1, IFT43, IL15, ILDR2, IMMP1L, ING3, INPP5F, INSIG1, INTS6, INVS, IPO11, IPO8, IQGAP2, IRAK1BP1, IREB2, ITFG1, JAK2, KALRN, KANSL1, KANSL3, KAT2B, KAT6A, KAT6B, KDM1A, KDM1B, KDM4C, KDM5A, KIAA1328, KIDINS220, KIF2A, KLF12, KLHL12, KLHL24, KPNA5, LAMC1, LARGE1, LARP1B, LARP4B, LATS1, LCLAT1, LDLR, LEMD3, LMBR1, LMBRD1, LMLN, LMO2, LRBA, LRP8, LRPPRC, LRRC8D, LYPLA2, MACROH2A1, MAML3, MAN1A2, MAP3K1, MAP3K13, MAP3K4, MAP3K7, MAP4K3, MAPK14, MAPK8, MBD2, MBIP, MBNL2, MDM4, MED13L, MEIKIN, METAP1, METTL15, METTL22, METTL25, MFF, MFGE8, MFN1, MFSD11, MGAT4A, MICAL1, MICU2, MICU3, MINDY3, MIPEP, MIPOL1, MLH3, MLLT10, MLLT3, MMUT, MOCS3, MON2, MPDZ, MRE11, MRPL3, MRTFB, MSANTD4, MSL2, MSMO1, MTCL2, MTF2, MTMR2, MTREX, MVD, MVK, MYEF2, MYH10, MYO5A, MYSM1, NAA15, NAA16, NAA25, NAALADL2, NAP1L1, NAPB, NARS2, NBAS, NBEA, NBEAL1, NCK2, NCKAP1, NCOA1, NCOA5, NCOR2, NDC1, NDUFAF2, NDUFS4, NECAB1, NEDD4L, NEK1, NEK7, NEMP2, NF1, NFATC3, NFKB1, NGLY1, NIPBL, NKD1, NKTR, NME7, NNT, NOL4, NOTCH2, NOTUM, NPNT, NPTN, NR2C1, NR3C1, NRF1, NSMAF, NSMCE2, NT5DC1, NTM, NUBPL, NUP133, NUP155, NXPE3, OGA, OLA1, OMA1, OPA1, OPRK1, ORC5, OSBPL11, OSBPL8, OSBPL9, OVCH1, OXNAD1, OXR1, PAM, PAN3, PAPOLA, PAPSS1, PARM1, PAXIP1, PCDH19, PCF11, PCNX1, PDCD4, PDCD6IP, PDE7A, PDHX, PDK3, PDS5B, PDZD8, PELI1, PER2, PER3, PGAP1, PHACTR3, PHC2, PHF14, PHF20L1, PHF3, PHIP, PIAS1, PIAS2, PICALM, PIGN, PIK3CA, PIK3R1, PIK3R4, PIKFYVE, PIP4P2, PITPNB, PKD2, PKN2, PLCH1, PLEKHA6, PLEKHD1, PLEKHO1, PNPLA8, POC1B, POLA1, POLI, POT1, POU2F1, PPA2, PPAT, PPHLN1, PPIP5K1, PPIP5K2, PPM1A, PPM1B, PPP1R9A, PPP2R5E, PPP3R1, PPP4R2, PPP4R3A, PPP4R3B, PPP6R3, PRKAA1, PRKCE, PRMT3, PRPF40A, PRPSAP2, PRRC2B, PSD2, PSD3, PSMD14, PTAR1, PTBP2, PTBP3, PTCD2, PTPN12, PTPN2, PTPN21, PUM1, PUM2, PUS10, PUS7, PXK, QTMAN, R3HCC1L, R3HDM1, RAB10, RAB12, RAB21, RAB31, RAB3C, RAB3GAP1, RAB5A, RABGAP1L, RAD21, RAD51B, RALGAPA1, RALGAPB, RALGPS1, RANBP2, RANBP9, RAP1GAP, RARS2, RASA2, RASAL2, RASSF8, RBBP6, RBM14, RBM26, RBM28, RBM45, RBPJ, RC3H2, RCC2, RCHY1, RCL1, RCOR3, RDH14, RECK, RELCH, REPS1, RERE, REV1, RFX7, RHBDL3, RHOBTB3, RIC1, RIC3, RICTOR, RIF1, RIMOC1, RIT1, RLF, RMND5A, RNF13, RNF150, RNF157, RNF169, RNGTT, RNLS, ROCK1, ROCK2, RPAP2, RPP14, RPRD1A, RPS6KB1, RPS6KC1, RTKN2, RTN3, RTTN, RUFY3, RYK, SALL3, SAMTOR, SARDH, SCAF4, SCAF8, SCAI, SCARB2, SCFD1, SCLT1, SCYL3, SDHC, SEC23IP, SEC24B, SEC31A, SEL1L2, SEL1L3, SENP5, SENP6, SENP7, SESTD1, SETDB2, SEZ6L, SF1, SF3B1, SFMBT1, SFMBT2, SGMS1, SH3GLB1, SH3RF3, SHISA2, SIAH1, SKIC3, SLAIN2, SLC12A6, SLC24A3, SLC25A12, SLC25A30, SLC25A36, SLC25A40, SLC27A3, SLC30A7, SLC30A9, SLC35A5, SLC35B3, SLC35F1, SLC35F4, SLC38A12, SLC4A7, SLC5A7, SLC9A7, SLF2, SLIT1, SLMAP, SLX4IP, SMAD1, SMAD2, SMAP1, SMARCAD1, SMC4, SMC5, SMCHD1, SMG1, SMG7, SMURF1, SMYD3, SNTB2, SNX13, SNX2, SNX24, SNX27, SNX4, SNX7, SOS2, SOX13, SOX15, SPAG9, SPATS2L, SPIN1, SQLE, SREBF2, SRP72, SRPK2, SRRM1, SS18, SSBP2, SSH2, ST7, ST7L, STAG1, STAG2, STAU2, STK3, STRN, STT3B, STX10, STX17, STX18, STX7, STXBP3, STXBP4, STXBP5, SUCLG1, SUCLG2, SUN1, SUPT20H, SUSD6, SWT1, SYT14, TAF2, TARBP1, TASOR, TBC1D23, TBC1D32, TBC1D5, TBCA, TBCK, TBL1XR1, TBPL1, TCERG1, TCTN3, TDRD3, TENT2, TENT4A, TET2, TFG, THADA, THAP6, THBS1, THOC2, THSD8, TIA1, TJP1, TKT, TLR3, TM9SF2, TMED10, TMEM131, TMEM131L, TMEM161B, TMEM168, TMEM178B, TMEM260, TMEM67, TMEM74, TMF1, TMPO, TMTC1, TMTC4, TMX1, TMX3, TNK2, TNKS, TNKS2, TNPO1, TOP2B, TOR1AIP2, TOX3, TPK1, TRAPPC8, TRIM2, TRIM24, TRIM33, TRIM44, TRIP12, TRIT1, TRMT10A, TRMT11, TRRAP, TTC13, TTC14, TTC17, TTC21B, TTC28, TTC39C, TTC8, TTLL4, TTYH2, TUBD1, TUBGCP4, TUFT1, TXK, TXNDC11, TXNRD3, TYRO3, UBA6, UBAP1, UBE2E3, UBE3C, UBP1, UBQLN1, UBQLN4, UBR3, UBR5, UGGT1, UHRF1, UIMC1, ULK4, UMAD1, UQCC1, URI1, USP15, USP16, USP25, USP47, USP9X, UVRAG, VAMP4, VMP1, VPS13C, VPS41, VPS50, VPS54, VPS8, VRK1, VRK2, VTA1, VTI1A, VWA8, WAC, WASHC4, WASL, WDR26, WDR33, WDR41, WDR43, WDR7, WDR70, WNT7A, WRN, WSCD1, WWOX, XKR6, XPO4, XPOT, XRCC4, XRCC5, XRN1, XRN2, YAP1, YEATS2, YJU2, YLPM1, YTHDC2, YTHDF3, ZBTB44, ZC3H11A, ZC3H6, ZCCHC24, ZCCHC7, ZDHHC17, ZFAND3, ZFAND6, ZFYVE28, ZMYM2, ZMYM4, ZMYM6, ZNF148, ZNF16, ZNF18, ZNF23, ZNF292, ZNF326, ZNF331, ZNF407, ZNF451, ZNF507, ZNF568, ZNF569, ZNF644, ZNF655, ZNF7, ZNRF2
